Gene lists read by software from the paper's tables and supplementary files (Rummagene). Names were converted to human gene symbols, whatever the organism studied; row order is not kept.

Genes (369): SLC9D1 ANKAR MATCAP1 CMTM8 SLC25A14 OCRL P2RY6 RABL2B RAPH1 BMP1 HLA-DQB1 C2orf15 PCBD2 ZNF8 WFS1 PLTP SNAP47 NT5C3B DOHH EEF1E1 AP1M1 TNFRSF18 CENPT ORC6 RPS6KA6 SMOX MGST2 ASPRV1 TSPYL2 CEP250 BDKRB1 CYBC1 LMNTD2 ST6GALNAC6 ATP1A4 DDRGK1 SGF29 ARHGAP45 RASSF3 NECTIN4 PGBD4 PPM1L PRAF2 FSCN1 GRPEL2 KCNN3 RHOT2 NDC1 COX7B ABCC10 RRAS SERPINF1 CHST12 FKRP PPM1D STEAP3 NUDT22 SLC68A1 ARHGEF1 SZT2 ANGPT1 NRARP MDN1 SUPT3H ALKBH3 FHL3 HYAL3 SWT1 NBPF14 INTS4 AFG2B PNPLA1 QPCTL NDUFS4 TSNARE1 LIMK1 MXRA8 PSEN2 MX1 TSPYL4 EHBP1 GOLGA8A POMGNT2 TANGO2 TUBB2B REEP4 GTPBP2 C1orf53 NINJ1 APOC2 PPARD FBXL8 FSIP2 RHOB CDAN1 GFRA1 GEMIN5 AK1 COX6C RTL8C CCDC134 CXXC5 LDB2 SULT1C3 PGBD1 ATP5MJ ARHGAP22 VIPR2 ADGRG5 TCAIM DNHD1 UQCRB MBD2 AP3M2 RGS3 PLEKHF1 PGAP3 TNIP2 PARVB ADH1B ATP5MK ZNF442 ATP5ME ARMCX5 ZFYVE27 CIB2 NDUFA1 CENPQ HRH2 RPL39 COX7C NUGGC VASH1 STK36 IRF7 RASD1 CAVIN3 KCNJ8 BMP2K MUC5B SLC16A3 PCIF1 ADRM1 BOK PLA2G15 EDEM1 ZNF614 DEFA6 ASB6 TRADD PLK4 GCAT TTC32 ATG2A PITPNM2 NDUFB3 TP53I13 SDF2L1 BBS7 SOD3 PXYLP1 NINL GPS1 IMMP1L HOXB6 C5orf22 MPZL1 ZDBF2 CSGALNACT2 R3HDM4 RPS6KC1 RPS29 URI1 OBSL1 TK2 GALNT2 ADCK2 TRIM23 TIRAP MED19 ACTN2 PIAS3 DALRD3 ALKBH6 SHKBP1 EXOG SCML1 ANKRD42 LRRC31 TKT ARHGAP9 BEX1 MBTD1 UQCRHL FBXO38 CXCL12 YJU2B DDX28 TSSC4 RFX2 LEF1 IL18BP MAGI3 ABHD14A NANOS1 CHPT1 RAD18 DND1 EHD3 GPAT4 MRPS2 RWDD2A MAGED2 ADAM15 APOBEC3H DPF2 ADRA2A ECHDC3 RFXANK MRO COX7A2 HEXIM1 BCL2 ZNF132 BCDIN3D CX3CL1 HSD17B7 CDC42EP3 ZBTB5 DUS3L DEPDC5 TAC1 XYLT2 DGKH SCT GASK1A HSPA6 CD14 ZNF709 LEAP2 CENPE LDLRAP1 CLASRP UBIAD1 WFDC2 LAMA2 MKRN2 ABTB3 APOO CCDC24 C5 DHX33 HDIP1 COPS7B UCP2 NR1H2 L3MBTL2 CRELD1 CIART FOXF1 KMT5A C20orf96 LMF1 ZNF620 SPSB3 TUT1 IGDCC4 TBCD TSPAN32 HSPB1 ZNF668 C16orf86 MYO9B SPATA6L LMCD1 ACTL10 RCCD1 GNA14 NPDC1 MTHFSD INKA2 CST9 TYMP SCARB1 NR1D1 IQCE ZNF786 MAN2B2 DMTF1 SCPEP1 GRHL2 ST6GALNAC4 ACSF3 ASGR2 ADAM28 ZNF543 PRIMPOL LRCH1 DUS2 DCAF4 CYTH2 CHAC2 PLSCR3 TAX1BP3 INSIG1 NOC4L SLC38A12 POMK SLC39A13 CASK HBD GBP3 MRPS33 MRM3 ARMCX2 CACNB3 BBS12 HCN3 CETP RPS6KB2 DOK2 SPATA20 CCND3 ZNF557 TTC23 GJA4 SARM1 C1orf74 TMEM129 ADH1A DEFB1 DXO MBD1 CILK1 ZGPAT TRABD SERAC1 CHPF VSIR DMAP1 COLGALT1 P3H1 BICDL1 MCM7 PDK1 TNIP3 MICB NPHP4 SSBP4 EPPIN-WFDC6 ALG1 GMPPB UQCRQ SLX4 ISYNA1 PFKM NAA40 LRRC27 DUSP19 NRDE2 NEBL VGLL4 ERCC3 FADS2 RIC8A FHDC1 POU2AF3 ETFRF1 HOXA1
Column: mmc3.csv--Supplementary_table_3_Differentially_expressed_genes_between_CRP_high_and_CRP_low_group_related_to_Figure_2
Caption: groups (p < 0.05). Of the DEGs, 303 were upregulated and 112 were downregulated (**Table S3**)  Table S3. Differentially expressed genes between CRP high and CRP low group, related to Figure 2

Paper: PMC8170125
